Paper: PMC9232495
Source: Rummagene, which extracts columns of genes from supplementary tables. Genes are given as human symbols even where the study used another organism, and not in the table's order.

Column: 41598_2022_14955_MOESM1_ESM.xlsx-Heart_EC_vs_Placenta_EC-Table_1A_List_of_commonly_expressed_genes_between_fetal_heart_endothelial_cells_and_placenta_endothelial_cells
Caption: Full details of commonly expressed genes and pathway enrichment analysis can be found in **Supplementary Material**  Supplementary Tables
Genes (325): ABI3, ABLIM1, ACAP2, ADAM15, ADAMTS9, ADGRF5, ADGRL4, AFAP1L1, AGRN, AGTRAP, AKAP12, AKR1C3, ANGPT2, AP1S2, APCDD1, ARAP3, ARHGAP28, ARHGAP29, ARHGEF15, ARMCX2, ATOX1, BAALC, BBLN, BCAP29, BCL6B, BGN, BLCAP, BMPR2, BRK1, BST2, C1orf54, CALCRL, CALM1, CARD8, CASP10, CAV2, CAVIN2, CCDC28B, CCDC68, CCDC85B, CD34, CD40, CD81, CD93, CDC37, CDH13, CDH5, CGNL1, CLDN5, CLEC14A, CMTM3, CNN3, COL18A1, COL4A1, COL4A2, CPQ, CTHRC1, CYYR1, DACH1, DCHS1, DDAH2, DDIT4, DDX17, DEGS1, DIPK1B, DLC1, DLL1, DLL4, DNAJC10, DOCK6, DUSP6, DYSF, ECE1, ECSCR, EDN1, EFEMP2, EFNB2, EGFL7, EHD2, EIF4G3, ELK3, ELOVL5, EMP3, ENC1, ENTPD1, EPAS1, EPB41L2, ERG, ESAM, ETS1, F2R, FAAP20, FABP5, FAM114A1, FCGRT, FDPS, FGD5, FKBP1A, FKBP9, FLI1, FN1, FNBP1, FOXO1, FOXP1, FSCN1, FSTL1, FXYD5, FXYD6, FZD4, GBP4, GGT5, GIMAP4, GIMAP7, GJA4, GMFG, GNAI2, GNG11, GPRC5B, GPX7, HDAC7, HEG1, HES1, HHEX, HIF1A, HLA-A, HLA-E, HYAL2, ICAM3, ID1, ID3, IFI16, IFI27, IFITM1, IFITM2, IGFBP2, IGFBP4, IL32, IL33, INKA1, INPP1, IQCK, ISG15, ITGA2, ITGA5, ITGB1, ITM2A, ITM2C, JAK1, JAM2, JCAD, KANK3, KDR, KITLG, KLF2, KLF6, KMT2E, KRTCAP2, LAP3, LAPTM4A, LBR, LDB2, LHFPL6, LIFR, LIMD2, LOXL2, LPAR6, LRIG3, LRRC32, LTBP1, LUZP1, LXN, LYVE1, MAGED2, MAGEH1, MANSC1, MAP3K11, MAP4K2, MARCKS, MARCKSL1, MCAM, MECOM, MFNG, MGST2, MMRN1, MMRN2, MRPL52, MSN, MTUS1, MYCT1, MYH9, NDUFA12, NECAP2, NECTIN2, NEDD9, NFIB, NHERF2, NID1, NOL4L, NOS3, NOSTRIN, NOTCH1, NPDC1, NPR1, NQO1, NRP1, NT5E, NTS, NUCB1, PALM, PALMD, PCDH12, PCDH17, PDGFB, PDK4, PECAM1, PHLDA1, PIEZO1, PLK2, PLS3, PLVAP, PLXND1, PMEPA1, PML, PODXL, PON2, PPM1F, PPP1R18, PRAF2, PRCP, PROCR, PROS1, PSMB8, PTPRB, PTPRN2, PXDN, RALA, RALB, RAMP2, RAPGEF5, RASGRP3, RASIP1, RBP1, RCN1, RDX, RFLNB, RGS3, RHOB, RHOC, RHOJ, RNASE1, ROBO4, S100A13, S100A16, S1PR1, SCARF1, SEC14L1, SELP, SENP7, SERPING1, SERPINH1, SH2D3C, SH3BGRL, SH3BGRL3, SHC1, SHE, SNCG, SNRK, SOX18, SOX7, SPARC, SPARCL1, SPATS2, SPTAN1, SPTBN1, SPTLC2, SRGN, ST3GAL5, STAT3, STXBP6, TACC1, TAX1BP1, TBCB, TCF4, TCIM, TCN2, TEK, TFPI, TGFBR2, THBD, THSD1, TIE1, TIMP1, TJP1, TM4SF1, TM4SF18, TMEM100, TMEM123, TMEM204, TMEM219, TMEM88, TNFRSF1B, TNFSF10, TPM3, TPM4, TPRKB, TSPAN14, TSPAN18, TSPO, TUBA1A, TUBB2A, TUBB2B, TXNIP, UBE2L6, UTRN, VAMP5, VAT1, VOPP1, VPS28, VWF, WDR54, WWTR1, YES1, ZBTB20, ZEB1, ZNF467

Column: 41598_2022_14955_MOESM1_ESM.xlsx-Heart_EC_vs_Placenta_EVT-Table_2A_List_of_commonly_expressed_genes_between_fetal_heart_endothelial_cells_and_placenta_extravillous_trophoblasts
Caption: Full details of commonly expressed genes and pathway enrichment analysis can be found in **Supplementary Material**  Supplementary Tables
Genes (195): ABRACL, ADAM12, ADAM15, AFAP1L1, AGTRAP, ANGPTL4, APOC1, ARF5, ARHGAP29, ARHGDIB, ARPC1B, ATOX1, ATP6AP1, B4GALT1, BACE2, BGN, BHLHE40, BNIP3L, BST2, C1QTNF6, CALM1, CALU, CAP1, CAST, CAV2, CD151, CD276, CD55, CD9, CDC37, CHID1, CLDND1, CLEC11A, CMTM3, CNPY2, CNPY3, CORO1B, COTL1, CRELD2, CSRP1, CTNNAL1, CTSB, CYBA, DDIT4, DDOST, DDX17, DNAJC1, DNAJC3, DSC2, EDEM2, EFEMP1, EFNA1, EGFL7, EGR1, ENG, EPAS1, EVA1B, F11R, FABP5, FAM3C, FKBP1A, FLNB, FLT1, FN1, FNDC3B, FSTL1, GALNT2, GATA2, GATA3, GFUS, GNAI2, GNG11, GPX8, GUSB, H2AJ, HAPLN3, HEG1, HLA-B, HLA-C, HM13, HS3ST1, HSPA2, HSPA5, ID1, ID3, IER3, IFI27, IFNGR1, IGFBP3, IL1R1, IL6ST, ISG15, ITGA5, ITGB1, ITM2C, JAK1, KDELR1, KDELR2, KLF6, KRTCAP2, LAMA4, LAMP2, LAPTM4A, LHFPL6, LIMA1, LIPA, LITAF, LMAN1, LRRC32, MANF, MAPK3, MARCKSL1, MCAM, MESD, MGAT1, MGST2, MMP2, MYH9, NBDY, NDRG1, NENF, NSD3, NUCB2, OSTC, PABPC1, PDIA4, PDIA6, PEF1, PLAAT3, PLK2, PLOD1, PLOD3, PLS3, PLTP, PON2, PRDX4, PROCR, PSMG2, QSOX1, RAB8B, RABAC1, RALB, RBMS1, RHOA, RNF13, SAT1, SCAMP3, SDCBP, SDF4, SEC11A, SERP1, SERPINB6, SERPING1, SH3BGRL3, SKIC8, SLC44A2, SLC50A1, SLC7A1, SMIM7, SMTN, SNAI1, SOX4, SPARC, SPCS3, SPINT2, SRD5A3, SRI, SRSF3, SSR1, SSR4, SYPL1, TAX1BP1, TFPI, TIMP1, TMED10, TMED3, TMEM14A, TMEM167A, TMEM205, TMEM219, TMEM50A, TNFSF10, TNPO1, TOP1, TPM3, TPM4, TSC22D3, TSPAN14, TXN, UPP1, VKORC1, VPS28, WWTR1, YIF1A, YWHAB

Column: 41598_2022_14955_MOESM1_ESM.xlsx-Heart_EC_vs_Placenta_CTB-Table_3A_List_of_commonly_expressed_genes_between_fetal_heart_endothelial_cells_and_placenta_cytotrophoblasts
Caption: Full details of commonly expressed genes and pathway enrichment analysis can be found in **Supplementary Material**  Supplementary Tables
Genes (124): ADIRF, AIG1, AKR1B1, APMAP, ARF5, ARHGAP18, ARL4A, ARL6IP1, ARL6IP6, ATP1B3, ATP2B1, B4GAT1, BACE2, BCAP31, BLCAP, C1orf21, CASP4, CAST, CASTOR1, CCDC47, CCND3, CD24, CD46, CD47, CD59, CFAP298, CHST12, CLTA, CMTM6, COLEC12, COMT, CRIM1, CTNNAL1, CTNNB1, CTSV, CYB5D2, DDOST, DEGS1, DUSP6, EFEMP1, EIF5, EIF6, EML4, EPHB4, ERGIC3, EXTL2, FBN1, FDPS, FLT1, FSTL1, GATA2, GSTA4, HACD3, HEXB, HIBCH, HNRNPDL, HNRNPF, IFI6, ILF2, ISYNA1, KANK1, LAMB1, LEPROT, LRATD1, LTBP1, LYPLA2, MANSC1, MAP3K13, MESD, MEST, MPZL1, MRPL32, MYORG, NCSTN, NDUFA12, NDUFC2, NENF, NET1, NFE2L2, NR2F2, NSG1, NSMCE1, PDCD4, PDLIM1, PEF1, PHACTR2, PIR, PNP, POLR2G, PSMA3, PSMG2, RBM39, RPN2, SCAMP3, SCARA3, SDF2, SEL1L3, SERPINH1, SHISA5, SKIC8, SLC39A1, SLC6A4, SMAGP, SMIM7, SPINT2, SRSF4, SRSF5, SYPL1, TAGLN2, TCEAL9, TECR, TGM2, TLE1, TMEM109, TMEM205, TMT1A, TPR, TPST2, TRAPPC6A, TSC22D1, UNC50, UTRN, VCP, XRCC5

Column: 41598_2022_14955_MOESM1_ESM.xlsx-Heart_EC_vs_Placenta_STB-Table_4A_List_of_commonly_expressed_genes_between_fetal_heart_endothelial_cells_and_placenta_syncytiotrophoblasts
Caption: Full details of commonly expressed genes and pathway enrichment analysis can be found in **Supplementary Material**  Supplementary Tables
Genes (79): AAK1, ACSL3, AKIRIN2, ARL4D, ARRDC3, ATF6, B4GALT3, BACE2, BHLHE40, BNIP3L, C1GALT1, C1orf115, C1orf21, CD46, CD55, CDC50A, CDH5, CLCN3, CLU, CREB3L2, CRIM1, CYRIA, DDX3X, DNAJC3, DUSP5, DYSF, EEA1, EFNA1, EIF5, ENG, EPAS1, EPHB4, ETS2, FAM107B, FKBP2, FLT1, GATA2, GATA3, GDPD5, GNL1, HES1, IFNGR1, KLF4, LAMP2, LEPROT, LRATD1, MAOA, MYO6, NFE2L2, NFKBIA, NUCB2, NXF1, PDCD4, PDCD6IP, PIK3C2A, PLAAT3, PLK2, POR, RAB11A, RAP1B, RBMS1, REEP3, RGL2, RND3, SERINC5, SERPINB9, SKIL, SNAP23, SPINT2, TAX1BP1, TCIM, TDG, TFPI, TGM2, THSD7A, TMBIM1, TNFRSF21, TSC22D1, TWF1

Column: 41598_2022_14955_MOESM1_ESM.xlsx-Heart_CM_vs_Placenta_EC-Table_5A_List_of_commonly_expressed_genes_between_fetal_heart_cardiomyocytes_and_placenta_endothelial_cells
Caption: Full details of commonly expressed genes and pathway enrichment analysis can be found in **Supplementary Material**  Supplementary Tables
Genes (15): AK1, BEX1, CAV1, COX7A1, MLF1, MRPL41, MXRA7, MYZAP, PAM, PLCB4, PTP4A3, SIPA1L2, SLC2A1, SORBS2, SVIP

Column: 41598_2022_14955_MOESM1_ESM.xlsx-Heart_CM_vs_Placenta_EVT-Table_6A_List_of_commonly_expressed_genes_between_fetal_heart_cardiomyocytes_and_placenta_extravillous_trophoblasts
Caption: Full details of commonly expressed genes and pathway enrichment analysis can be found in **Supplementary Material**  Supplementary Tables
Genes (35): AIF1L, BNIP3, BZW2, CAV1, CHCHD10, CORO6, COX14, CYC1, ECI1, ETFB, FAM78A, FHL2, GJA5, GPC1, GPX3, HMGA1, KRT19, KRT8, LGALS3BP, MDH1, MRPS25, MYL9, NDUFA8, NDUFV1, PAM, PDLIM5, PFKP, PGM1, PKP2, SLC2A1, SMIM30, SMS, SMYD2, TSTD1, WEE1

Column: 41598_2022_14955_MOESM1_ESM.xlsx-Heart_CM_vs_Placenta_CTB-Table_7A_List_of_commonly_expressed_genes_between_fetal_heart_cardiomyocytes_and_placenta_cytotrophoblasts
Caption: Full details of commonly expressed genes and pathway enrichment analysis can be found in **Supplementary Material**  Supplementary Tables
Genes (51): AGL, ALDH4A1, AVPI1, BAG1, BCAT2, BMP7, BZW2, CADM1, CISD1, CNOT11, COX14, CYC1, CYP2J2, CYSTM1, DLD, DMD, DSP, ECHDC2, ECI1, ETFB, FH, GCHFR, GJA1, HMGA1, IDH2, IDH3B, ISOC1, KRT8, MCRIP2, MPC2, MRPL15, MRPS25, NDUFA10, NDUFV1, OPTN, PDE4DIP, PERP, PMVK, SDHA, SLC25A11, SLC25A4, SLC2A1, SLC38A1, SLC67A1, SMS, SMYD2, SSPN, TACC2, TSTD1, UBE2T, UGP2

Column: 41598_2022_14955_MOESM1_ESM.xlsx-Heart_CM_vs_Placenta_STB-Table_8A_List_of_commonly_expressed_genes_between_fetal_heart_cardiomyocytes_and_placenta_syncytiotrophoblasts
Caption: Full details of commonly expressed genes and pathway enrichment analysis can be found in **Supplementary Material**  Supplementary Tables
Genes (21): ABHD11, BZW2, CYP2J2, DSP, ESRRG, EZR, FBXO32, GPX3, HIGD1A, HOPX, KRT19, KRT8, NPPB, PDE4DIP, SLC2A1, SLC38A1, SMIM5, SMS, TACC2, TNFRSF12A, WEE1
